Source: Rummagene, which extracts columns of genes from supplementary tables. Genes are given as human symbols even where the study used another organism, and not in the table's order.

Genes (163): AARSD1, AGGF1, AHCYL1, AMHR2, ANKRD22, APCDD1, ARB2A, ARGFX, ARSJ, ARTN, AVP, BTBD1, C1QA, C20orf141, C5orf15, CACNG8, CADM3, CAMLG, CANX, CBLN4, CCL13, CCZ1B, CD14, CDC27, CERT1, CFB, CIMIP5, CLK1, CPSF2, CREB5, CSTF3, CWC15, DAPP1, DAZL, DEDD, DEFB116, DGKA, DIO1, DYNLT2B, ESD, ETFDH, ETV1, FAM180B, FANCD2OS, FCER2, FER, FGF8, FH, FLT3, FNBP1L, FOXB2, FZR1, GNL1, GPR132, GRAMD4, GSTA1, GYPE, H3C8, H4C11, HMGA2, HNRNPH3, HOXC12, HSP90B1, ID2, IFNLR1, IL26, IRX3, KCTD5, KLF10, KLK5, KNSTRN, KRTAP3-2, LDAF1, LILRA5, LMBRD1, LSM1, LYPLA2, MRGPRF, MSX1, MTFP1, MTRF1L, MUCL1, MYO1F, NAGPA, NCMAP, NEK6, NFATC2IP, NOVA2, NPM3, NXPH3, OLAH, OLFM3, OSBPL11, PCED1B, PDE9A, PGLS, PI4K2A, PIGK, PITX2, PLAA, PLAAT4, PLVAP, PPCS, PPM1F, PPME1, PRAMEF6, PRKCQ, PRKG2, PRSS1, PSMB5, PSMC3, PTK7, RCE1, RFC3, RFFL, RFPL4AL1, RPIA, RPL11, RPL28, RPS11, RTP2, S100P, SCGB2A2, SDC4, SEC61B, SERPINI1, SETD9, SHISA4, SLC20A2, SLC25A36, SLC35A3, SLC8A2, SLFN12, SMAD5, SNAP25, SNX4, SOS1, SOX18, SPG21, SPINK4, SPP2, STT3A, TARS3, TERF2, TFDP2, TMEM128, TMEM183A, TMEM200C, TMEM252, TNFRSF14, TNFRSF17, TNFSF18, TOR4A, TSG101, TUBB8, UBE2E3, UFM1, UGT2B11, XPOT, YWHAB, ZFP1, ZNF354B, ZNF398
Column: 42003_2026_10380_MOESM3_ESM.xlsx-Data_S2-GENE_A

Genes (162): ABHD2, ADM2, AFAP1L2, ARHGAP11B, ARMC10, ARPIN-AP3S2, BLOC1S2, BPGM, BRD2, BTBD9, C1QC, C1orf52, C20orf173, C8orf34, CAMK2B, CAND1, CASP2, CBY1, CCDC61, CCDC85B, CCK, CCT3, CORO6, CYB5B, DAAM1, DFFB, DHRS3, DMC1, DRGX, DUSP1, ECSCR, EHD2, ERLIN2, EVA1B, FAR1, FCER1A, FOXE3, FXYD3, GDE1, GK5, GLP1R, GNG2, GPR85, GRM5, GUSB, HEMK2, HMGXB4, HSD17B8, HYI, IFT81, IKZF1, IL26, IL7R, INSM1, IRF5, ITM2B, JKAMP, KARS1, KCNB2, KCNIP2, KIFAP3, KLF5, KLHL42, KLRK1, KRTAP4-2, LENG1, LMO2, MARCHF11, MCHR2, MED10, MFSD2A, MPC2, MPV17L, MRPL35, MSS51, MTNR1A, NALF1, NRIP3, NUF2, NUMB, NUP35, NXPH1, OIT3, OLIG1, OR8K5, PAIP1, PDCD6, PEX14, PI4K2A, PIK3CA, PIK3R5, PITX3, PLA1A, POFUT2, POLD4, POLR3G, PRCD, PRMT8, PRSS1, PUF60, RAMP2, RBFOX2, RDH12, RGS7, RPL32, RUFY3, S100A9, SAMD5, SCRG1, SDC4, SDHAF2, SEMA4A, SIRT6, SLC19A3, SLC30A4, SLC35A3, SLC35F3, SLC35F4, SLC7A1, SLC8A2, SLPI, SMAD5, SPINK2, SPPL3, SSX2IP, STX1A, TACR3, TAS2R42, TDRD10, TEN1, TIFA, TIMCC, TMBIM6, TMEM209, TMEM215, TMEM240, TNFRSF10C, TNFSF12-TNFSF13, TNIP2, TRAM1L1, TRIM4, TRIM9, TSG101, TTC24, TUBA3D, USF2, USP48, VPS28, ZC2HC1C, ZFPL1, ZMAT2, ZNF134, ZNF362, ZNF414, ZNF552, ZNF558, ZNF671, ZNF717, ZNF75A, ZNF775, ZNF787, ZNG1B
Column: 42003_2026_10380_MOESM3_ESM.xlsx-Data_S2-GENE_B

Genes (51): AMHR2, ARGFX, ARSJ, AVP, BTBD1, C20orf141, CACNG8, CADM3, CAMLG, CBLN4, CCL13, CCZ1B, CFB, CIMIP5, CPSF2, DAZL, DEDD, ETFDH, FER, FZR1, GYPE, H4C11, HMGA2, KNSTRN, KRTAP3-2, LILRA5, LSM1, MRGPRF, MSX1, NPM3, OLAH, PDE9A, PPM1F, PPME1, PRSS1, PSMC3, RCE1, RFPL4AL1, RPIA, RPL28, S100P, SLC8A2, SLFN12, SNAP25, SOX18, SPP2, TERF2, TSG101, UBE2E3, UFM1, UGT2B11
Column: 42003_2026_10380_MOESM3_ESM.xlsx-Data_S3-GENE_A

Genes (49): ABHD2, BPGM, BTBD9, C1orf52, CAMK2B, CCK, CORO6, DAAM1, DRGX, DUSP1, ERLIN2, GK5, GNG2, GUSB, HMGXB4, IKZF1, IL26, INSM1, KLHL42, LENG1, MARCHF11, MCHR2, MED10, MPC2, NUP35, OLIG1, PEX14, PITX3, POFUT2, POLD4, PRCD, PUF60, RBFOX2, RDH12, RGS7, S100A9, SDC4, SLC30A4, SLC35A3, SLC35F4, SLC8A2, SLPI, TDRD10, TNFSF12-TNFSF13, TRAM1L1, TSG101, ZNF362, ZNF552, ZNF558
Column: 42003_2026_10380_MOESM3_ESM.xlsx-Data_S3-GENE_B

Paper: PMC13518923
